Paper: PMC7946886
Gene lists read by software from the paper's tables and supplementary files (Rummagene). Names were converted to human gene symbols, whatever the organism studied; row order is not kept.

Column: 41598_2021_85044_MOESM1_ESM.xlsx-Sheet1-Gene_Name
Caption: absolute correlation between genes was raised with a soft thresholding power (β) (Supplementary Data **1**)  Supplementary Information 1
Genes (519): DHPS, CCNB1, KIF2C, HNF4A, TUBG1, IL1RN, HCAR2, NDUFS6, SI, SELL, TUBB1, CSNK1G2, UMPS, CLCN2, NDUFA5, RENBP, APOA2, RALB, RTCB, MDM2, CDC7, RAB8B, FST, LOX, AKR1B1, SERPINE1, MT2A, ITK, EGLN3, GP9, LRG1, DDR1, VKORC1, BRD4, NUDT9, PAPSS1, HSD17B10, POLD1, P2RY12, MTOR, APOC2, NQO1, S100A8, HTR4, PDXDC1, NDUFV3, BMP4, ALB, NDUFS1, SLC19A1, SMARCE1, IL12B, MPL, GSR, SLC6A1, FARS2, UNG, MAP4K2, CAMK1, CYBA, GNAS, CUBN, PLA2G7, SLC4A8, DMC1, HLA-DQB1, GFUS, CA8, PIPOX, ESRRB, PTPN6, MAP3K8, ATP1A3, TAGLN2, TUBB2A, GLIPR1, PYGM, SLC47A1, HINT1, EEF1A1, SYK, COX4I1, CDK8, PI4KA, PTPN1, SLCO1C1, NTSR1, SLC1A5, GRIN2B, LDHC, RRM1, APOBR, ANXA1, S100A4, CCNA2, AURKA, OAS2, USP1, TGM5, DNM2, CTLA4, CDK1, IGFBP6, CSTB, MALT1, TSPO, MAPKAPK2, COL3A1, ABCB4, COX6B1, CPN1, ME2, SIK1, GSTM1, FLI1, STK33, RAMP1, SLC16A1, NDUFS4, AHSG, SGK3, TOX, RPS5, OAS1, KCNJ5, CD52, CFL1, CYP19A1, CSF3R, IGSF10, S100A6, IFNGR1, F2, KCNJ3, UCP2, FASN, BDH1, IDH3B, VLDLR, TCN2, NMNAT3, MTHFD2, STK17B, MKNK2, STIP1, C1QB, NEK2, CA12, LGALS3, AKT2, HNRNPF, CACNG5, MAT2A, HCK, TH, PEBP1, PLA2G1B, HDC, CDC42, SCD, SYTL4, LUM, LSM6, MOCOS, CCR9, CEBPB, FPR1, ACVR1, IL1B, IRAK1, PAH, DTYMK, NCF1, RCAN1, UGDH, DNTT, BAD, PLTP, PAK1, FCER1G, NDUFB7, HK2, FECH, RPL14, JAK1, HRH3, PEF1, TLR2, GPT2, FCGR3B, BAG1, ALDOA, PAK4, ARPC1B, TACR2, GLUL, IMPA1, TAOK1, FABP1, DNMT3A, CBS, EPRS1, TRAPPC4, CXCR4, MMP26, PIK3C2G, FGG, TAB1, SNCA, SLC2A6, MMP27, CD33, LYZ, ITIH2, ABCC9, INPP5D, IL6R, HPR, LGALS9, PSAT1, CELA2A, PCDH19, AGT, UCHL5, CANX, CYP2J2, TXNDC12, GMPS, ALOX12, ITGAL, TPI1, NDUFB9, AR, TGFB3, SLC7A11, HTR2B, SORD, ISG20, CD3G, RBP4, VIM, MYH2, NAE1, DLAT, AARS1, KRT9, HMMR, RXRB, GPER1, NNMT, CD2, PCMT1, GABRB1, MAPK9, APOD, RASSF9, DDX39B, TBXAS1, SLC5A7, LPAR2, RIOK1, WAS, MYD88, EXTL2, VCAN, IGF1R, UBB, MAP2K7, PTH2R, TNFRSF1B, OXCT1, TNFRSF11A, PIKFYVE, PDE8B, ANXA2, ALDH3B1, TRPM2, ACSL1, APOE, P2RY13, LDHA, ZAP70, CYC1, FARSB, NPR2, NAAA, IDH1, TREM1, PGLYRP2, HSPG2, EPHB6, CD1D, CA14, CDKN1A, SLC31A1, CARS1, NFKBIA, PSMB1, YES1, ELOVL5, CPB1, SERPINA3, RDH12, ACTB, FCGR2A, MDH2, GATB, MTR, UQCRB, RAN, PKMYT1, RAB5A, KCNQ2, PFKFB4, NAPEPLD, UCK2, ATG2B, CYP1A2, FYN, EPHB3, CDK15, PPIH, GSTZ1, PRMT5, SLC7A7, PTGER4, GAPDH, TF, GSTO1, CRYZ, SMPD3, TEC, FABP7, RNASE2, CHP1, NDUFS5, GPX2, SLC25A12, FGR, DRD2, HADH, ALAS2, G6PD, STK35, GARS1, PANX1, PLK1, JAK3, CYBB, SLC16A5, CARM1, FGF1, ME1, CLIC1, PRKCI, COL1A2, ACACB, VAMP1, CKB, ADORA2B, SMS, MMP9, IMPDH2, GCSH, FGA, SDHB, KCTD8, GOT1, CBR1, S100A1, RRM2, PFN1, MMP2, TSHR, PF4, CTSV, SLC20A1, CTSD, STK17A, PDE6C, IMPG2, ALDH7A1, GSTA4, MAP4K4, SFRP1, ENG, HPN, MCL1, NAGPA, CDK4, ENO3, PRKAR1A, CLU, HAL, CASP7, PRODH, CA6, UQCRH, IGFBP4, CCNE1, CYB5R1, CASP1, KCND3, SLC10A1, MELK, F10, VWF, SRMS, AURKC, GJB1, CACNB2, CKS1B, NISCH, DMD, ACSS1, C3, AZGP1, HEPH, ADORA2A, ATF7, MAPK12, PCCA, PYCR3, SLC31A2, MAP4K1, LGALS2, RAC2, CRABP1, SLC25A15, ACOX1, TLK2, AKR1C2, HLA-A, NFKB1, CEACAM1, CBFB, ST3GAL5, CD79B, ULK3, CALR, ARPC2, CTSH, FCGR1A, YWHAQ, PRDX1, NTRK2, SLC10A2, RPS6KB1, GABBR2, CDH2, ACAD8, PML, NT5E, SLC12A6, CSNK1G3, IFNAR2, SERPINA6, ACADS, CCR1, GBA1, TRPV5, SMO, HSPA8, ICAM1, AURKB, SIRT2, HCN2, CCS, KYNU, MTTP, PSMB7, DDAH1, NFATC1, RPL15, KIF11, MYC, DSTN, TRAPPC5, SERPINF1, F7, PAK5, UGT2B7, CAMK2A, FSHR, UCHL1, CAMK1G, AIFM1, TFPI, MMP8, KCNJ9, GSK3A, NARS2, ALDH2, HSPD1, ITGB6, SAT2, SLC22A11, GABRB2, NR3C2, MR1, MT1E, PRKAA1, CLK4, ADAM9, PTDSS1, GRK2, ITPR1, PPP2R5C, PRKCD, PORCN, RPS9, ATOX1, SMOX, ITPKA, CTPS1, GALE, PSME1, CASK, ALOX5

Column: 41598_2021_Article_85044.nxml--Gene_name
Caption: Next, literature mining revealed that **2**  Potential drug targets identified for acute radiation syndromeMYD88BRD4AURKACKBNNMTPTPN1NFKBIAMCL1ANXA1RALBCBFBANXA2MPLCDKN1ATFPIMMP9IGF1RCBR1ZAP70IDH3B
Genes (20): MYD88, ANXA2, CBR1, ZAP70, CBFB, BRD4, IGF1R, AURKA, MMP9, PTPN1, NNMT, ANXA1, MCL1, NFKBIA, CDKN1A, TFPI, IDH3B, MPL, CKB, RALB
